Paper: PMC11041638
Gene lists read by software from the paper's tables and supplementary files (Rummagene). Names were converted to human gene symbols, whatever the organism studied; row order is not kept.

Column: Table_2.xlsx-S2_DiffPPI_Degree-LDMvsBM; Table_3.xlsx-S3_DiffPPI-LDMvsBM
Genes (63): ACADM ACO2 ACTN2 ALDH2 ATP5ME ATP6V1H AUH CARD19 CAV1 CFL2 CHCHD3 CISD2 COPA COX5A COX5B COX6B1 COX7A1 CS CYC1 CYCS DMAC2L EIF3A ENDOG FHL3 GOT1 GOT2 GPI HADH HADHA LMOD2 MOGS MRPL3 MRPS7 MT-CO2 MT-ND2 MYH7 MYOT MYOZ2 NDUFA12 NDUFA2 NDUFA3 NDUFA6 NDUFA9 NDUFB5 NDUFB7 NDUFB9 NDUFS5 NDUFS7 NDUFV1 PRDX3 PREB PTGES2 SLC25A4 SNX5 SRI TCAP THBS1 TIMM8A TNNC1 TUFM TXN VCL VDAC2

Column: Table_2.xlsx-S2_DiffPPI_Degree-LDMvsLM; Table_3.xlsx-S3_DiffPPI-LDMvsLM
Genes (59): ACADM ACO2 ATP5ME ATP6V1H AUH CAVIN3 CDC42 CFL2 COPB2 COX5A COX5B COX6B1 COX7A1 CS CSRP1 CYC1 CYCS DMAC2L ECHS1 EIF3A ENDOG FGG GHITM GOT1 GOT2 HADH HADHA HSD17B10 MRPS7 MT-CO2 MT-ND1 MT-ND2 MYH7 MYOZ2 NDUFA10 NDUFA11 NDUFA12 NDUFA2 NDUFA3 NDUFA6 NDUFA9 NDUFB5 NDUFB7 NDUFB9 NDUFS5 NDUFS6 NDUFS7 NDUFV1 PRDX3 PTGES2 RPL26 SLC25A20 SLC25A4 TUFM UQCC1 UQCRQ USP2 VDAC1 VDAC2

Column: Table_2.xlsx-S2_DiffPPI_Degree-LDMvsFM; Table_3.xlsx-S3_DiffPPI-LDMvsFM
Genes (22): ACO2 CAMK2A CDC42 CHCHD3 COX6B1 CS DPP3 ETF1 FHL3 MYOT NDUFA2 NDUFA3 NDUFB7 NDUFV1 NOP2 RPS21 SNRPA SPRYD4 TCAP TUFM UQCRQ YWHAG

Column: Table_2.xlsx-S2_DiffPPI_Degree-LDMvsPM; Table_3.xlsx-S3_DiffPPI-LDMvsPM
Genes (57): ACADM ACO1 ACTN2 ANXA11 ATP5ME ATP6V1H CACNG1 CAV1 CFL2 CHCHD3 CISD2 CNDP2 CS CYC1 DMAC2L DNAJB5 DOHH DPYSL2 EIF3A ENDOG FHL3 GFM1 GOPC GOT1 GOT2 HADH HADHA HNRNPF ITGB1 KPNB1 LMOD2 MRPS7 MT-CO2 MT-ND2 MYOT NDUFA12 NDUFA3 NDUFA6 NDUFA9 NDUFB7 NDUFS5 NDUFS6 NDUFV1 PDLIM3 PGM2 PPIL3 PPP3CC PTGES2 PUS1 RANBP1 SKIC8 SLC25A4 TCAP TUFM UQCRQ VDAC1 VDAC2

Column: Table_2.xlsx-S2_DiffPPI_Degree-BMvsLM; Table_3.xlsx-S3_DiffPPI-BMvsLM
Genes (9): ACADM NDUFA9 NDUFB11 NDUFB9 PFDN4 RPL26 SBDS SERPINA1 SPRYD4

Column: Table_2.xlsx-S2_DiffPPI_Degree-BMvsPM; Table_3.xlsx-S3_DiffPPI-BMvsPM
Genes (5): ALDH1B1 MRPL38 RPL35A SBDS SKIC8

Column: Table_2.xlsx-S2_DiffPPI_Degree-FMvsPM; Table_3.xlsx-S3_DiffPPI-FMvsPM
Genes (11): CHORDC1 COPB2 COPS4 ETF1 FHL3 H2AC20 LMNB2 PDCD5 RPS11 SF3B2 YWHAG

Column: Table_3.xlsx-S3_DiffPPI-Unnamed_1
Genes (71): ACADL ACTN2 ALDH2 ALG3 ANXA7 ATP5ME AUH BROX CAV1 CAVIN2 CHCHD3 CISD2 COX5A COX5B COX6B1 COX7A1 CRYAB CS CYC1 CYCS DES DMAC2L ENDOG EPHX1 FHL3 GFM1 GOT1 GOT2 GPI HADH HADHA KPNB1 LMOD2 MAOB MRPL3 MRPS7 MT-CO2 MT-ND2 MTX2 MYBPH MYH7 MYOT NDUFA12 NDUFA2 NDUFA3 NDUFA9 NDUFB5 NDUFB7 NDUFB9 NDUFS5 NDUFS7 NDUFV1 NLRX1 NME2 OXCT1 PDLIM1 PFN2 PGM3 PPIA PRDX3 PTGES2 SELENOW SLC25A4 TCAP TIMM8A TNNC1 TRAPPC3 TUFM UQCR10 VCL VDAC2

Column: Table_3.xlsx-S3_DiffPPI-Unnamed_4
Genes (63): ACADL ATP5ME AUH CDC42 CHCHD3 CKMT2 COX5A COX5B COX6B1 COX7A1 CS CSRP1 CYC1 CYCS DMAC2L ECHS1 EHD2 ENDOG EPHX1 F13A1 FABP3 GFM1 GOT1 GOT2 HADH HADHA HSD17B10 ISG15 MRPS7 MT-CO2 MT-ND1 MT-ND2 MYH7 MYL9 NDUFA10 NDUFA11 NDUFA12 NDUFA2 NDUFA3 NDUFA9 NDUFB5 NDUFB7 NDUFB9 NDUFS5 NDUFS6 NDUFS7 NDUFV1 NLRX1 NME2 OXCT1 PRDX3 PTGES2 RPL26 SLC25A20 SLC25A4 TNNC1 TRAPPC3 TUFM UQCC1 UQCR10 UQCRQ VDAC1 VDAC2

Column: Table_3.xlsx-S3_DiffPPI-Unnamed_7
Genes (20): CAMK2A CARHSP1 CAV1 CHCHD3 COX6B1 CS CSRP1 ETF1 FHL3 GAMT GFM1 NDUFA2 NDUFA3 NDUFB7 NDUFV1 PDCD5 RPS21 TCAP TUFM UQCRQ

Column: Table_3.xlsx-S3_DiffPPI-Unnamed_10
Genes (61): ACO1 ACTN2 ATP5ME CAV1 CAVIN2 CHCHD3 CNDP2 CRYAB CS CYC1 DES DNASE2 DOHH EHD2 ENDOG EPHX1 FGG FHL3 GFM1 GOT1 HADH HADHA ITGB1 KPNB1 LMOD2 MRPS7 MT-CO2 MT-ND2 MYBPH MYL9 MYOT NDUFA12 NDUFA3 NDUFA9 NDUFB7 NDUFS5 NDUFS6 NDUFV1 NLRX1 NME2 PDLIM3 PFN2 PIP4K2A PPIA PPIL1 PPIL3 PPP2R1A PTGES2 PUS1 RPL9 SLC25A20 SLC25A4 SRI STIP1 TCAP TKT TUFM UQCR10 UQCRQ VDAC1 VDAC2

Column: Table_3.xlsx-S3_DiffPPI-Unnamed_13
Genes (12): APOC3 ARMCX3 GFM1 ISG15 MT-ND1 NDUFB11 NDUFB9 PDCD5 PGAM1 SLC25A20 THBS1 UQCC1

Column: Table_3.xlsx-S3_DiffPPI-Unnamed_28
Genes (9): AK4 COG1 ETF1 FHL3 PDCD5 PPIA PSMA2 RPL23 SYNC
